Source: Rummagene, which extracts columns of genes from supplementary tables. Genes are given as human symbols even where the study used another organism, and not in the table's order.

Genes (9): PTPRT, ATM, PTPRD, TP53, FAT1, RBM10, STK11, ARID1A, SMARCA4
Column: v1.xml-Table_2-Mutation

Paper: PMC5771996
